Source: Rummagene, which extracts columns of genes from supplementary tables. Genes are given as human symbols even where the study used another organism, and not in the table's order.

Genes (11): APOH C1QA C4BPA CD40LG CSK IL6R MIF PPBP ROCK2 VCAM1 VWF
Column: 41398_2022_2228_MOESM1_ESM.docx-0-Name
Caption: A panel of 95 serum proteins (Supplementary Table S**1**)  Supplemental material

Genes (11): APOL1 CCL11 CCL5 CEACAM5 FCN2 IL1RAP IL3 MASP2 NRG1 PPY PTK2B
Column: 41398_2022_2228_MOESM1_ESM.docx-0-Name_1
Caption: A panel of 95 serum proteins (Supplementary Table S**1**)  Supplemental material

Paper: PMC9646817
